Paper: PMC6120240 (part 1 of 2)
Source: Rummagene, which extracts columns of genes from supplementary tables. Genes are given as human symbols even where the study used another organism, and not in the table's order.

Column: FEB4-8-1544-s005.docx-0-P5-_primary_tumors
Caption: genes and 53 (in 19 genes) exonic somatic variant sites, respectively, after filtration (Table **S5**)  Table S5. Mutant genes identified in P5 primary tumor and matched brain metastasis samples  Click here for additional data file
Genes (18): ERRFI1 TP53 KMT2C ADAM29 FAS PIK3CB ARID1B TNK2 GNAS POLE KMT2D RGPD3 AR NOTCH2 EGFR RUNX1 KAT6A FANCD2

Column: FEB4-8-1544-s005.docx-0-P5-_brain_metastases
Genes (26): FANCD2 STAG2 FAS TP53 EGFR ARID1B POLE PIK3CB CREBBP TSC1 MAP4K5 GNAS BARD1 RGPD3 ERRFI1 KAT6A TNK2 MSH2 AR PTEN NOTCH2 PTK2 KMT2C KMT2D ADAM29 RUNX1

Column: FEB4-8-1544-s007.docx-0-PDE4DIP
Caption: commonalities and shared pathogenic genes of corresponding primary tumors and metastases using david (Table **S7**)  Table S7. Shared pathogenic genes of six corresponding primary tumors and brain metastases (661 in total)  Click here for additional data file
Genes (106): RASEF IDE ESRRA GINS4 HSD17B4 OR2T34 RGS4 TAS2R46 LRP4 TRMT112 C8orf58 TNMD BMS1 EFNA4 SEMA4G PNLIP CROT HPS5 ZFYVE27 SPAG11B SAA1 KDF1 NLRP14 OXCT2 GPC4 NUTM2G NBPF15 EIF2B3 SAA2 LAMC2 PLA2G4A VPS13D ROBO4 GLA ZSWIM5 PAM OR10G4 HNRNPCL1 RP1L1 EPPK1 MYOC PLEKHM2 NPBWR1 NBPF8 ITLN1 CSMD2 TAS2R31 GPR137B UPK2 FOXD4L5 OR10G7 ADAMTS14 SAMD9L ADGRV1 EPHX1 ABI1 PAM16 CALML6 TRPM5 MTHFR PEBP4 MACROD2 TTC33 C1RL MAP4K2 OR2T3 RPE65 NBPF10 TAS2R43 NRAP KLRC2 MRPL24 LRRC18 PRAMEF4 PRDM6 OR4C3 SPEF2 CFAP95 ENTPD2 MUC6 TIMM23 DDAH1 MUC5B TAS2R19 TAS1R1 ZNHIT2 SURF6 KCNC2 OBSCN EIF5AL1 MFSD2A TMEM51 MID1 MTOR OR9G1 TARBP1 PPIAL4G TAS2R30 TCP11L2 PDC EVI5 CASZ1 MRPS27 HRNR VTCN1 TACC2

Column: FEB4-8-1544-s007.docx-0-CNP
Genes (109): PEG3 TTLL12 KRI1 KRT15 PFKL HCK PROKR2 SNRK SERPIND1 MARCHF10 PLXDC1 URB1 PXDN VIT LSMEM2 NWD1 CRNKL1 SUSD2 KMT2D ABCA8 AP5S1 SIDT1 FIBIN ATP9A KRT73 USP6 OSBP2 ZMYND8 DYSF ZNF562 NCOR1 INCA1 TBC1D3B REG3A HERC5 IFT88 TLDC2 LPIN2 ADNP NFE2L1 TUBA3E MUC20 PLPPR2 WNT10A PTPN23 COL6A3 NAPSA SPDYE4 C21orf58 SPPL2C ARHGAP25 FLNB POMGNT2 UPB1 PLA2G4C NUDT15 SLC22A13 ENO3 FBXO47 TPTE RNF212 ZNF141 KERA ZNF181 ZNF717 ANK2 CACNA1D TRIM16 MTX2 LGALS2 USP37 MYO7B TEX55 RYR1 PAH CCT7 PRPF40B CPT1B SLC8A1 LZTS3 DUS3L NKTR ADIG RDH13 HMGCR BPIFB4 P4HTM IQSEC1 PIM3 PCDHA6 SLC6A7 UVSSA TMEM43 ZNF780B SPAG11B GPR142 RPRD1B ODAD3 PLXND1 NINL CDC27 TCN2 PLEKHA4 TYK2 ACKR4 TRMU ABCA10 CNBD2 PARD3B

Column: FEB4-8-1544-s007.docx-0-FRG1
Genes (109): CDK16 TAAR5 PLEC OR1Q1 ABCA1 TIAM2 SPACA1 ARSL GZMK NOL8 IRAK4 KYAT1 SPIRE2 PIBF1 NPBWR2 KMT2C STARD13 ALDH1L2 WIPI2 PCDHA4 ANKRD34C C7orf25 PDE4DIP DSP MRPL2 SMYD3 NUP153 MAGI1 OR4D5 OR4M2 OXA1L CEP290 CCN2 NRDE2 GPT PARP8 ZSCAN2 WDR64 NCOA7 ADGRG4 IRF5 NSMCE2 UTRN AQP7 PSPH BCLAF1 KRT18 ACSM2B PKHD1 OOEP IFT140 BIVM PACSIN1 WASF2 WFS1 WDR89 DNAH11 OR4K2 SLC25A5 PLAT MAP4K5 CCDC125 FANCC TBC1D7 ARSD PCSK5 TLR1 BRDT EGFL6 TFEB HLA-DQB1 SLC22A23 GPR63 SEMA3D PPP1R14C ITPR3 PCMTD1 DST POGK DAAM2 FHIP1A APBB2 PARP4 AK8 NDOR1 PRSS3 SDR16C5 BCOR ECI2 HLA-A HSPA6 CACNA1B FGFR4 OR51A4 TDO2 VPS13A PRSS1 ENPP1 OR4N4 EXOC3L4 CD2 CDC40 EPS8L3 COMMD8 RBMX POM121C OR13C5 PHGR1 HMGCLL1

Column: FEB4-8-1544-s007.docx-0-CHST3
Genes (108): XIRP2 DENND1B TMEM52 NPY4R EIF2AK4 LTBP1 SLC16A9 ABCC8 EXOSC8 BAD OR1E1 WDR72 EML6 NCAPD3 FOXJ3 MTIF2 CATSPER2 TICAM1 RPUSD1 C16orf95 MAGI3 CES1 OR6C4 PABPC3 BBOX1 FH KIF2C AKAP8L TMEM25 MAN2C1 BBC3 TMEM204 SPATA20 ASPM NUP107 SLFN14 ZNF208 KLF5 CMKLR2 ZNF14 RSPH6A SEL1L GPRIN2 TP53 SPHK2 NHSL3 BPIFB3 OR7A5 EP300 ANKRD36 KRT6B SLC15A5 FAM181A ASB7 POTEG DNAH9 RGS16 FANCI ASAP3 RPGRIP1 GPATCH2 MAST2 NEU3 COMTD1 RRN3 NEBL OR8B2 MAPK8IP1 SPTBN4 GSTO1 TNR GOT2 PTGR3 AP4B1 SLC44A3 BAZ2B EPN3 RNF6 LEFTY1 SLC2A10 POTEC FCGBP TYRO3 CD63 USP5 KRTAP10-2 NIT1 DMRTC2 MUC16 SIPA1L1 ITLN2 OR4C12 EPB41 COL17A1 CKAP2 TRPC4AP USP32 CSF3R ABR PLPP3 TOMM40L PHC1 ZFPM1 LRRC4C OR7E24 TEPSIN ZMYM5 E4F1

Column: FEB4-8-1544-s007.docx-0-PCDHGA2
Genes (109): LAD1 RRP12 PYGO2 ATAD3B IFT56 ZFHX3 EPHA2 SRP72 MAML3 ACSL1 ZMYM6 AHI1 CYSRT1 INPP5B EGFR PPP1R26 DENND3 MAPK15 PON3 ZNF138 ADGRB1 TPRA1 TRIM8 AEBP1 KCNJ12 OR2T27 FBXW4 CACNA1S PABPC1 PLEKHG5 EPHA3 CPD MED27 NAV1 PRPF38A MRPL1 AFF2 ZFAND2A TNN INTS8 STARD8 FBXO24 SRARP KMT2E CSMD1 TESK2 NEFM FIBCD1 SVIL SH3TC1 GPR146 NFE2L3 ELAPOR1 CR1L RTKN2 RPGR LAMA2 SCRN1 GABRR2 DNAAF11 SLC38A5 FBXO30 WDFY4 LRGUK COA1 LGR6 CRMP1 CNTROB SACK1H ERBIN ADGRG6 BST1 NCR2 ZNF732 HIVEP3 MAP2K3 WWC2 H1-4 FOXP4 NEK4 HTT SYNE1 NACAD ATP6V1G3 PYCR2 CELSR2 CHLSN SHC1 DRAXIN PADI4 EYA1 MYO18A PRDM16 NFX1 S100PBP RHAG CLPS LRRC37A3 ROR2 ZNF16 GAB3 MYOM2 CLSTN2 IZUMO3 SSBP1 GNA12 CDHR1 OR1L3 BBS9

Column: FEB4-8-1544-s007.docx-0-FREM2
Genes (107): ZNF469 MED12L ISX KIF9 CNN2 ITPRIPL1 CEP192 RMP64 MFSD12 MOGAT2 OR51Q1 CYP26B1 CACNA1H SLC17A9 ALDH6A1 MYH2 SDHAF1 FBL OR6C3 TH CLTCL1 PEAK3 YJEFN3 PCK2 SORD SMYD1 SYT15 OR51G2 PRDM15 TTN PLIN4 FAN1 DENND2B FHIP2A VPS13C ESRP2 CCDC74B KIAA0930 ADAMTS18 SLC16A14 OR8D4 LILRA6 EDAR COLQ POTEE MMP14 PTPRB TMPRSS3 KIAA1143 ARHGAP32 CNGB1 MYT1 DNAAF4 SFMBT1 ZNF708 DDX53 TUBB1 PDE4A ZNF320 ADAMTS7 TIMM50 RET RBM20 TXNDC2 UTS2R SLC7A6 DMBT1 TJP1 ZNF70 P2RY14 RALGAPA1 ZNF302 SLC38A12 BICC1 ZNF565 SBK2 PRR32 EP400 ECHDC3 AKAP6 NOSTRIN APCDD1L PHLPP2 DEPDC5 OR8U1 MRGPRX3 C18orf63 CHGA ZNF486 CHAC2 MLYCD CD80 CSRNP1 EMILIN2 TEKT1 ZNF239 MSLN HSPD1 SLC38A4 MCM2 SMPD3 OR4D6 OCA2 TNRC6A TMEM74B ZNF317 EFCAB14

Column: FEB4-8-1544-s002.docx-0-P2-_primary_tumors
Caption: genes and 2146 (in 1059 genes) exonic somatic variant sites, respectively, after filtration (Table **S2**)  Table S2. Mutant genes identified in P2 primary tumor and matched brain metastasis samples  Click here for additional data file
Genes (910): OR4C12 CES1 SSX5 PODXL PKD1 USP48 SLFN14 CROCC PLXNB3 KIF9 MAGEB3 FBXO24 GIMAP8 PTGR3 EP400 CD24 FRG2B MYH15 RAB3GAP2 KRTAP10-2 ZFP36L2 NBPF8 EP300 GSAP CYP11B1 DNAH17 CELA1 WDR13 GSTO1 ZNF578 MYOT NEFH EGFR VCX3A LURAP1L ADGRB1 MUC16 ZNF440 MAMDC4 PCLO HSPA6 RFPL4A SUCO FERRY3 RET MAGEC3 QRICH2 TAOK1 KIF16B MPDZ TYRO3 BBC3 XG HOXD9 ZNF239 NEB AFF2 GAB3 TAS2R31 PKD1L2 ISX KIF1A KRTAP4-1 BICC1 UTP14A USP36 GAGE12J PHLDA1 PLPP3 ENPP2 CX3CR1 TMEM52 PABPC3 LIPN ARSD PLEKHG3 BDP1 SOWAHA STK17B WDR19 POTEM OR8B2 MYH11 RSPH6A POM121L2 ASB7 LRGUK RPUSD1 FAT1 PON3 BBOX1 TUBA3E OXR1 NUDT11 FFAR1 SKA3 OBSCN TBC1D25 NPEPL1 TCN2 MIEF1 OR2T35 CCL20 HSPBP1 KRT3 BAD DLEC1 EXOC3L4 PRAMEF2 MCC DISP1 BPIFB4 FANCD2 RPTN UNC13C KMT2E TMPRSS13 PPP2R2B NALF2 LRRC27 MDN1 KRT2 GYG2 RBM20 ANKRD40 PSPH ZBTB33 HIVEP3 MEIOC EPS8L3 SRRD OR2T1 ZNF37A SEL1L FLYWCH1 FCGBP PCDHB2 GSDMA REG3A SARM1 OR8B3 RPRD1B CACNA1B TGIF2LX TBC1D28 OR4C3 CAMKK2 DNAH11 CKAP2 FAM185A CARF KRT6B PNMA3 TAS2R46 ZNF208 SLC26A2 FAM181A SPATA20 SHPRH SLC2A3 FBXW10 CEP350 FRG1 PF4 USP5 CLPS ALKBH8 GPR146 SLC25A5 TBP CDCP2 SPECC1L RBP3 MICAL2 MUC2 MAST2 NIT1 TNRC6A TAB3 USF3 FLT1 MAML3 FOXD4 METTL2B CYP27A1 FAM20C SYTL4 MAGEB16 OR2T4 FANCI HUS1B FIBCD1 RBM42 ASPN CNBD2 ADARB2 GBX1 POTEC CPA1 KMT2C KNL1 TRIM16 OTULINL CYB5R3 LFNG TCF7 MAP3K1 HERC5 TMIE PPP1R26 GRIA3 TNR TRIML1 OTOA PSPC1 SDHA URI1 SLITRK5 TLCD3B MTRF1L COL18A1 RAET1L RALY NUP107 ZNF736 DENND4B SPAG11B RAD51AP2 NBPF15 GPSM2 FTCD EDEM1 RIN3 ZDHHC12 TICAM1 DECR2 MST1 ADAM21 TMEM204 XIRP2 PHGR1 CDKL4 TSC22D2 ZNF83 WDR64 STEAP1B OR2T3 AHI1 EIF2AK2 CCDC57 BPIFB3 GCKR OR10J1 WASF2 PDE4DIP ZFHX4 IL27 BRD9 MAP2K3 USP6 DSPP SULT1A1 MTIF2 SYT15 PRB2 FAM110C BMP8A FHDC1 MAGEA1 TAS2R43 CASS4 RPL7 FCGR3A NFE2L1 DYSF CFAP119 TCAF2 TAAR6 AGAP5 EOLA1 UPK3BL1 MUC17 PARP10 POU4F2 GPR65 OR1D5 SMCHD1 ANK2 OR2L8 CTAGE15 USH2A GCNT3 GPR31 ATP10A NCKIPSD ADGRG6 KIAA0930 ADIG OR4K1 NEBL SLC35E2B IFT56 GUCY2F CD276 AFAP1L2 MAGI3 ASCC1 LAMB3 NEU3 GTF3C1 BMP8B ATG3 RIMS2 ALPK1 ZNF469 ZNF750 SNRK OXCT2 DOP1B FCER2 HEYL KCNN3 OR7E24 OR2T29 ATRX OTOF MYOM2 CLASRP HRNR KDM6A ATXN1 IL4R KNTC1 GTF2IRD2 REC8 MORC2 RGS12 EGFL6 ASPM USP37 HNRNPCL2 KRTAP10-7 ORM1 ANKLE1 MEF2A GUCD1 RGS16 KRT6A EFCAB14 ZBBX RPGRIP1 BCORL1 PLPP7 USP32 GON4L GPR174 HECW2 ZNF185 RPGR PRICKLE4 ALKAL1 COL2A1 IK OR4F5 KCNJ5 KIN OR6B3 TLR8 KMT2D FOXP4 KIF18B NCOR1 BAZ2B PDZRN3 MACROD2 PDPR ADAM19 CMKLR2 CBARP ETS2 NUP188 LRRC38 ZNF841 AP4B1 RP1L1 DMD DNAH10 NFE2L3 TACC2 OTOP1 CPLANE2 FOXN4 SCAF11 NBPF10 MXRA5 NAPRT KDM6B PARP4 DPYD WNT10A CPT1B CFHR1 MORC4 ZNF454 DEFB126 OR4N2 NOP16 ANKRD30A AQP7 CHST3 PCDHA9 PCDHB10 ADAMTS2 RNF212 GOT2 ZNF141 KLF5 DCP1B GNA12 CREB3 GPR32 IGHMBP2 OR51G1 SPHK2 HOMEZ MAGEE2 SIPA1L1 GABRE MYEOV CSF3R LRRC4C RAB40AL PSMD10 RPP38 URB1 OR6P1 POU3F4 ROR2 PRAMEF1 CFAP251 CPXCR1 ILF3 XDH OR10G4 CCDC102B TMEM116 CYP1A2 MED27 TCHH HCN4 PEX5 LILRA1 GPRIN1 SH3BGR TNFRSF10C HEPH NIPBL LAD1 FMR1NB CTNNBIP1 INTS8 EIF5AL1 GOLGA8R ARHGEF10L GLI3 USP1 GPRIN2 TP53 IZUMO3 CCDC87 FBXO41 CDON GABRR2 TENT5A NSD2 UVSSA ZNF70 STARD8 OR2T34 C1orf94 BAP1 FBXO30 CDK11B ZFHX3 IRX6 OR6C4 OR2L2 POTEF MAPK15 CRYBG2 TIMM23 SPRR3 RNASET2 CDHR5 KIAA0040 POTEE BBS9 OGFOD1 TNRC18 MICALL2 TMEM25 KCNA10 GPATCH2 TOMM40L NCR2 TIGD5 HS6ST1 PRB1 IFNAR2 MTSS2 ABCA3 OR6N2 FMO1 ESPN TMEM121 PABPC1 PXDN MMP20 EIF2AK4 RRM1 DSCAML1 OR4M2 ATP9B KRTAP10-1 MKRN1 MEX3C SIRPB1 WAC TCEAL6 TAF15 SRCAP DCHS2 CSMD1 SCUBE3 PCDHGA8 RTL8A NCAPH SUSD2 TEPSIN FLG FAM186A GEMIN5 WWC1 SMYD3 SMARCA2 AKAP8L RELL2 KLRC2 RPL10 FOXR2 BCLAF1 TAS2R30 CABIN1 GPR137 MUC20 MAGEF1 COL4A6 VBP1 BRD10 TCF21 SYNE1 SIGLEC11 TPSD1 CNDP1 FFAR3 LSM10 MR1 KRTAP5-7 TTN KLRF2 COA1 FAM47A AKR7A3 TPSAB1 MEOX2 PCDHA6 SLC7A3 OR7A5 PCDHB13 SLC35G4 FADS6 MAGEA10 OXER1 JMY DMBX1 NHS SELENOS NFX1 RHAG RBM23 ATG2B ZNF705G HRCT1 MTUS1 IFNA17 ADGRL2 ABCC8 DCST2 CDC27 AGAP9 MAP3K4 ADAMTS1 ASAP3 LCE4A SERPING1 NUTM2G E4F1 SLC15A5 GPR101 ME1 NUTM2F AHNAK2 OR2T8 CSDC2 AP3B1 SPATA31C2 OR2L3 PHACTR3 ATP9A CD63 SHROOM2 COLQ ZDHHC11 MAGEB18 OPN1LW NUPR1 ENAH SETD2 MAP3K15 SACK1H PDE4C CATSPER2 ZFPM1 PNLIPRP1 IFNA10 OR13H1 C1orf210 FOXC1 PLBD1 ANKRD18B DNAAF11 STK31 CTAGE4 PTGER1 TRANK1 MAPK8IP1 FDFT1 FAM120C PHC1 MLH3 FCAMR FBRS DCAF5 MUC5B ELN PRSS1 FOXJ3 DENND1B ZNF814 WDR44 FH GIGYF2 ZNF16 KIAA0825 ADGRG4 MUC6 PPP2R3A C2orf81 ATXN1L TMEM187 RAI2 SIPA1L3 CCDC66 KCNK16 ZMYM5 ATXN3L SPATA3 KCNN2 IFT140 SLC44A3 EXOSC8 H3-3A OR8U1 TRIM7 PCDH11Y RRP12 ZMAT1 HAUS5 RNF6 TAF7L EPHA8 ZNF717 ITLN2 NSD1 WDR72 CFTR PAGE2 NACAD OR13C2 ZNF384 SLC16A9 NOTCH2 AXIN2 TAS2R19 PHLPP2 SRRM5 OR2T2 ABCA13 MUC12 NRIP3 PPIAL4G SAAL1 CD2 C1QTNF9 MKI67 ANKRD36 FLG2 ATP7A EDA2R MAFA TPSB2 NLRP14 YBX2 TPTE2 TRIOBP SPEF2 LYZL2 CHLSN PRSS3 CCDC184 L3MBTL2 P2RY4 ZNF14 CYSRT1 POF1B ARMCX4 PCDHGA4 FLT3 POM121 PLEKHH3 OR52R1 DNAH7 OR2T5 PIK3C2G MCU MPI NOXA1 PER3 EPN3 NEFM MAGEE1 DCHS1 POMZP3 SLU7 AXDND1 TBX1 MUC4 CCZ1 BRWD3 TCF23 SLC25A43 POTEG FZD8 C5orf58 NINL SP1 CFHR2 KIF2C CPAMD8 SPATA31F1 ESYT1 CDC42EP1 PCDHGA2 HIGD1A SLC38A5 SORBS3 PLCZ1 NCAPD3 LILRB1 WBP11 WNK2 CD163L1 ABR CARNS1 FIGNL2 NHSL3 PLIN4 DUSP16 ARSL RFPL4AL1 WDR89 NCOA3 EML6 CLTCL1 OR1E1 ATP8B4 TWF1 DLX6 EYA1 ECHDC3 VCX2 CFAP206 IQCE MAGIX MRNIP UBE2NL TRAK1 TRPC4AP MRPS18C H1-4 SPTBN4 BRDT GRXCR2 B4GALNT4 DNAH9 NACC1 MPRIP MAN2C1 TPTE CCDC18 GALK1 KIAA1210 C21orf140 SMG6 QTGAL FGD6 OR1L3 IGFN1 HMGCR ZNF544 MAGEC1 LEFTY1 CEP295NL TASOR2 CRB1 MAGI1 NUTM1 CPLANE1 AEBP1 SAXO2 LTBP1 SLFN13 JMJD1C LDHAL6B NTMT2 MAGEA4 SCAMP3 C16orf95 ATP11C PRRG3 MUC3A GAS2L3 OR2T27 NIBAN2 SETDB2 ARHGAP25 ZNF799 PUDP TRIM49C TRIP6 LAMA2 DCAF11 MSH2 OR1S1 PRKX DENND3 CPS1 NOB1 DEFB132 NPBWR2 ADAMTS17 ANOS1 SLC23A2 LRRC66 SLC6A7 RBMXL3 PCMTD1 E2F4 OR13C5 POLB CEP170 DIPK2B RRN3 CACNA1F CHRDL2 RAI1 FASN PRDM9 USP35 GUCY2C EPB41 FHIP2A COL17A1 SLC2A10 ZNF536 NUP62CL TONSL CNPPD1 POGK GLYR1 LGALS9C ARMCX6 TMEM223 FBXO39 DMRTC2 CLEC18B GAD2 TEX11 LSR OR2T12

Column: FEB4-8-1544-s002.docx-0-P2-_brain_metastases
Genes (1016): HAUS5 NIT1 OR2T34 SRRM5 MPRIP GLI3 POMZP3 HRNR FAM20C TPTE PDE4C AR KCNN2 MEAK7 OTULINL AKR7A3 PSMD10 FAM186A USP35 CFTR ZNF454 GABRE PCLO TICAM1 CATSPER2 KCNJ5 C5orf58 GUCD1 LFNG MSH3 ROR2 FBXO30 CYP1A2 NBPF15 GON4L VCX2 MEOX2 COL17A1 SLC25A5 ERICH6 LRRC27 TLCD3B MIEF1 NFE2L1 RELL2 GEMIN5 CES1 FCER2 GCKR GYG2 USP48 ERBB4 FBXW10 SLFN14 VBP1 H1-4 PIGX CYB5R3 FOXK1 EPN3 AEBP1 ZFPM1 DMKN TAS2R31 PHLDA1 PHC1 RGS12 C19orf73 OR2T12 NEFM GPRIN1 CDHR5 CNTNAP3B VCX3A ZNF14 USP5 GALK1 BRD9 ANOS1 KCNN3 ZNF83 PARP15 EDA2R NUTM2F STK31 BMP8A CARF GAB3 SH3BGR SLC16A2 DNAH11 RPL10 DYSF HOMEZ OR4C3 CCDC57 MAMDC4 CMYA5 LILRA2 POU4F2 KRTAP5-7 EML6 TIMM29 DENND1B GOLGA8A EPN1 GOLGA8R HTT ESYT1 BRDT TMEM204 MAN2C1 MYH15 OR2T5 OR2T35 FBXO39 NDUFS7 AXDND1 CACNA1F FOXP4 PDZRN3 FIBCD1 GPR137 NCAPH MAP3K15 DNAH17 TAS2R19 CNOT2 SETD2 HMGB2 MAFA DISP1 PTX3 KRT6A CEP250 CD163L1 SMCHD1 DCHS2 CPLANE1 CFAP251 ARSD HASPIN E4F1 CDCP2 GPR31 PRRC1 EP300 ADGRB1 DCP1B CALCOCO2 KMT2C RRP12 NACAD LRTM3 FRG2B KIAA1210 NUP62CL DCAF5 CLPS ZFHX4 NOP16 USP6 SHROOM2 RNF6 OR2L2 BCR PODXL SYNE1 HIGD1A RTL8A NOTCH2 SLC44A3 CYSRT1 P2RY1 CBX4 TCF21 DSCAML1 ATP10A IFNA10 FCGBP LSR FOXD4L5 TRPC4AP TEX11 C5orf34 ZNF141 BRD10 NEBL URI1 MRNIP LIPN RAET1L GPATCH2 CNDP1 SMG6 OR51G1 ORM1 OXER1 OR7E24 CCSER1 APOF ZKSCAN2 GOLGA8M IFNAR2 FLYWCH1 B4GALNT4 ANK2 PCSK4 HS6ST1 FTCD SEC24A TRIM7 ITLN2 ARMCX6 RBM20 MAGIX EIF5AL1 PLPP7 TMIE RBMXL3 PER3 GABRR2 ADAMTS6 CSF3R HSPA6 MYEOV POTEF RHAG MPI ARHGAP25 OR13H1 KMT2D NOMO1 PRB3 PAGE2 PLXNB3 BCORL1 ABCG1 TTN PCDHA7 USP13 RBM5 NR2F6 TOMM40L MTIF2 CD2 ZBTB33 MTSS2 FFAR1 ZNF787 TMEM52 LILRB3 FOXR2 CGREF1 ZFP36L2 PPP1R26 WDR13 FLG2 TAS2R46 C2orf81 DEFB126 ASB7 TPSD1 DMD CPA1 APC PCDHB13 KRTAP9-8 CCDC87 MAPK8IP1 DGKZ RBM23 NFE2L3 KRT3 OBSCN INTS8 TP53 LEFTY1 PRRG3 MXRA8 FAT1 FAM110C MAGEA1 ME1 KLRF2 DNAH7 PRICKLE4 PRKX CX3CR1 NPEPL1 KRTAP10-2 RFPL4A SHPRH SELENOS NUPR1 MICAL2 FAM120C GOT2 MAP3K9 PLEKHG5 FREM2 SKA3 GSDMA MED27 COA1 ADAM21 GRIA3 CPS1 ATP9B KRTAP9-4 TRIM49C EIF2AK2 LRRC4C ZDHHC11 SIGLEC11 SIPA1L3 CABIN1 SLC6A7 MRPS27 DECR2 NALF2 SEL1L CLTA NHSL3 DUSP16 UBXN11 MAPK15 MYH11 AP3B1 WAC MOV10 MCC OR2T2 TMEM25 ATP9A ADAM19 ZNF257 ASPM PUDP QRICH2 SDHA PLPP3 HEYL OR6B3 MAGEA10 USP36 BPIFB4 KRT10 BBOX1 MRPS18C POTEM LNP1 LILRA1 BRWD3 NEFH STARD8 OR1L3 TMEM247 FZD8 WNK2 CYP4F2 USH2A PSPH CARNS1 RALY FCGR3A OTOF CPAMD8 MAGEC3 ATG2B EPHA8 KRTAP4-1 SAXO2 JPH3 CFHR1 NAPRT POM121 HNRNPCL2 KIF1A TMEM121 C1QTNF9 OR13C5 GTF3C1 ADIG PSPC1 SMYD3 ZNF440 BCLAF1 MACROD2 TGIF2LX EOLA1 SCAF11 PLD1 DOP1B SLC7A3 BPIFB3 LGALS9C NLRP14 CFAP119 PCMTD1 WDR64 KMT2E CLTCL1 RIN3 MSH2 ZNF423 NFX1 IQCE LYZL2 FASN PCID2 ZNF70 USF3 MPDZ CCDC184 CHLSN CDH12 ZNF384 MEX3C MYOZ2 P4HB TCHH DENND3 TRANK1 BAZ2B NTMT2 NACC1 PARP12 POTEC NUTM1 HUS1B LTBP3 MUC3A EPS8L3 HCN4 OR7A5 PRAMEF2 KIN PCDHB2 CFHR2 OR10A7 C1orf210 KIF2C COL4A6 WBP11 CHST3 CFAP91 MUC20 NEU3 NINL TAB3 TCF7 POF1B HIVEP3 KDM6B AHI1 POGK TBC1D25 CCZ1 HERC5 PABPC1 MAGEF1 ALKBH8 REG3A WWC1 NCOR1 LRCH1 PRAMEF4 SULT1A1 NTS HMGCR IZUMO3 PRB1 KRT18 ZNF615 ADGRE2 COL16A1 GSPT1 FIGNL2 NSD1 FBXO41 TMEM223 OR2T1 GIMAP8 FAM185A PPP2R3A C21orf140 CD63 ALMS1 OR2T3 DNAH10 KRT2 GSAP CNN2 ATXN3L FSD2 OR2T4 DNAH9 IFT56 EDEM1 MAST2 MICALL2 FMR1NB RASA1 PLXND1 CELA1 FHIP2A C16orf95 PLEKHG3 GPR149 BMP8B UNKL SLC25A43 ENAH FH MKRN1 SERPING1 LILRB1 ANKRD30B BBS9 OR13C2 GPSM2 SLC35E2B TCN2 ZNF544 MYRIP TRIM16 PPIAL4G CSMD1 IGFN1 AGAP5 CEP63 OR8B2 NUP107 MYOM2 OTOA PLIN4 LRRC38 EPB41 CSDC2 PNLIPRP1 TAS2R43 ANKRD40 HOXA5 NBPF8 OR4N2 ARMCX4 TRAK1 XIRP2 GCNT3 CACNA1B KCNA10 ZNF239 GPR180 ZDHHC12 EXOSC8 MMP20 MYO15A TAOK1 PARP4 TCEAL6 DHX38 TOP6BL ELN PDE4DIP CCL20 GPR65 SMARCA2 ATRX NUTM2G SLC25A33 MLH3 SMARCA4 MDN1 ATP7A TCF23 HEPH FBXO24 UPK3BL1 POM121L2 EVPL CDC42EP1 SPHK2 EGFL6 GPR174 CAMKK2 AKAP8L EP400 E2F4 MKKS MUC4 ANKRD18B FANCD2 IL17D NOB1 CNPPD1 ZFHX3 SPRR3 ARSL MST1 MR1 SLC2A10 SLC38A5 ETS2 CHRNA3 HRCT1 CASS4 SLC16A9 FLT3 ZMYM5 STRIP1 OR6C4 MAP3K4 NHS MTRF1L TIMM23 OR1S1 ZNF578 POLB AGAP9 P2RY4 KRTAP10-1 OR2L8 SLC15A5 RNASET2 SYTL4 MXRA5 ESRRA RASAL1 NUP188 RGS16 GTF2IRD2 LRRC66 OR2L3 HERC2 KLRC2 NUDT11 DIPK2B SCAMP3 KIF9 OR10J1 RPL7 TRIP6 ASRGL1 OR6N2 OR10G4 DLX6 PCDHA9 MAP2K3 LURAP1L ISX ZGRF1 ZBBX UTP14A AP4B1 DNAAF11 PKD1 CHTF18 FERRY3 GFER PF4 ZNF736 ZNF469 UVSSA PPP2R2B MTUS1 C3orf80 WDR72 PTGR3 IGHMBP2 SCARF1 FBRS GLYR1 GSTO1 HOXD9 OS9 SAA1 RNF212 ZNF717 OR1E1 SIRPB1 KRT6B OXR1 DSPP SCUBE3 KRTAP10-9 SARM1 BAD HSPBP1 RFPL4AL1 TAAR6 SPTBN4 USP1 SLITRK5 CMKLR2 RPGR RPUSD1 CEP350 DCST2 TNR ESPN KLF5 EIF2AK4 RP1L1 GAD2 ALPK1 OR2T8 NCR2 RET ADAMTS17 SLC22A13 CDC27 DLEC1 MAGEB3 POU3F4 LAMB3 MAGEC1 BICC1 SPATA20 FOXJ3 SSX5 RSPH6A COLQ SRCAP ATG3 KRTAP10-6 OPN1LW SACK1H TBC1D28 CNBD2 RPTN TEPSIN MAGEE1 PCDHGA4 OR4F5 IL4R WASF2 CCDC74A COL18A1 SP1 PRSS3 MUC17 ZNF185 POTEG NCAPD3 ATXN1 PCDHA6 CDKL4 WNT10A TPSB2 SPATA3 AQP7 FDFT1 KCNK16 MEIOC MAP3K1 PHLPP2 PARP10 NCOA3 KNL1 RAI1 OR4C12 SLC2A3 CRB1 TACC2 PKD1L2 SEC31A METTL2B OR1D5 GRXCR2 PCDHGA2 OR4K1 IFITM3 ABCC8 TRIOBP SPATA31F1 ENPP2 UNC13C CPT1B URB1 TMPRSS13 NRIP3 EXOC3L4 EGFR TASOR2 IFNA17 PTGER1 LTBP1 SPATA31C2 PNMA3 KRTAP10-7 XG ATP11C AFAP1L2 SSC5D QTGAL SPEF2 FADS6 ZNF208 TYRO3 PRSS1 PCYT1A CCDC18 TPSAB1 EFCAB14 ECHDC3 FASTKD5 ZMAT1 SMYD4 WDR44 SUCO MAML3 FAM47A LSM10 RAI2 ZNF841 MUC16 MAGEA4 MAGI3 SLC26A2 PABPC3 CYP27A1 CCDC66 OR6P1 DMBX1 CEP295NL NIBAN2 ASAP3 TONSL OR2T29 ANKLE1 MKI67 RAB40AL TCAF2 SORBS3 IL27 TNFRSF18 ADGRG6 PLCZ1 LAD1 KIAA0930 KRTAP5-5 USP32 TLR8 ZNF16 PRAMEF1 SAAL1 ACOT2 APOBR GAS2L3 ARHGEF10L GPR101 PRB2 KIAA0825 REC8 NPBWR2 SLFN13 RAB6C RRN3 USP37 TUBA3E MORC2 TOPBP1 GPRIN2 MAGEB18 AFF2 ZNF536 GIGYF2 MANF ABCA3 MUC6 RIMS2 KDM6A DENND4B MYOT FLG SCUBE2 TMEM232 CD24 FOXN4 OR4M2 ZNF799 BBC3 OR52R1 PON3 L3MBTL2 PCDHB10 KRTAP9-9 TMEM151A PRDM9 LRGUK LILRB2 UBE2NL TEX14 KIF16B DMRTC2 TRIML1 COQ2 MAGEE2 ZIK1 FRG1 GPR146 CFAP206 GIGYF1 ATP8B4 SNRK FAM181A MEF2A ASPN DPYD RPRD1B MUC5B CTAGE15 AXIN2 FOXE1 PYM1 ANKRD36 ALPG CHUK CYP2D6 NOXA1 DEFB132 ABR DCHS1 ZNF750 ADGRG4 TAS2R30 TBX1 OR8B3 HLA-DQB1 MORC4 FCAMR CROCC CLASRP PLEKHH3 OXCT2 PDPR SOWAHA FGD6 IRX6 ABCA13 SUSD2 EYA1 UPK1A ZNF37A PLBD1 CLEC18B ROBO1 KRTAP9-2 FFAR3 PCDH11Y IFT140 LCE4A BRI3BP COPG1 SYT16 SKIC3 SIPA1L1 MUC12 MAGEB16 PXDN CBARP PLBD2 JMJD1C HLA-DRB5 CCDC102B FANCI CDK11B AHNAK2 BDP1 ACOT7 GAGE12J RPP38 BDKRB2 GNA12 SLU7 CYP11B1 TIGD5 ADAMTS1 CD276 MAGI1 OR2T27 TENT5A DACH1 OGFOD1 STK17B IRF2BPL PHACTR3 SPECC1L LILRA3 GUCY2F CPXCR1 ALKAL1 FAM216A CDON RPGRIP1 LAMA2 NBPF10 TBP FOXC1 TMEM187 SYT15 CRYBG2 CHFR KNTC1 TPTE2 STEAP1B KAZALD1 SPAG11B TAF7L CTNNBIP1 MUC2 KIF18B CKAP2 NEB WDR19

Column: FEB4-8-1544-s001.docx-0-P1-_primary_tumors
Caption: genes and 2052 (in 999 genes) exonic somatic variant sites, respectively, after filtration (Table **S1**)  Table S1. Mutant genes identified in P1 primary tumor and matched brain metastasis samples  Click here for additional data file
Genes (1009): BSN CSH1 CRYBG2 NAV2 CFAP119 C1QTNF9 IRS1 ANKRD34C BTAF1 WIPI2 BRD9 FBXO2 NBPF10 CCT8L2 DFFB KYAT1 MTHFSD HAP1 FER1L6 ENTPD8 DCHS2 TIMM23 MAST1 CFAP47 NOBOX IFITM10 TREX1 KIR2DS1 REG3A BHLHE40 ANO5 LRCH1 CLCN1 MAMDC4 LAD1 LURAP1L POTEJ RBMX TTC7A MGAM ATXN1 FRG1 SARM1 MYADML2 PGR ABCA2 FLNB MAGEE2 DDAH1 OXNAD1 MCC ZNF239 TANC1 USP43 OR2T8 CERKL DUS3L UPK2 CEP295 ADGB TAS1R1 DCP1B HYDIN HSF5 SNAP91 PRDM9 OR2T5 MYRF KRT37 RBM5 RTL4 CTAG2 BCLAF1 LRP1B MYO18A ABCB9 TOPBP1 TLN2 RTL8A ADAMTS7 ODAD3 VWA3A FGFR4 SPATA3 TPSB2 ABCA8 USF3 SLC6A11 SLC9A3 OR2T29 GYG2 TBP MYO1H ZNF780B SYNPO MRNIP LRRC70 EGFL6 CCDC102B ERICH6 PSPC1 DNAJC30 ORM1 MIEF2 NLRP1 GABRQ OR4N4 TRIM60 FAM120B EOLA1 PCDH12 MAGIX KRTAP4-1 DUSP12 PLA2G4C ZFYVE27 GPR141 HCK EPPK1 MAGEB16 RFPL4A ACBD5 INTS2 PCDH1 MINAR2 EGFR ANKRD27 FANCC MAP2K3 TCP11L2 TARBP1 LZTS3 OSGIN2 ZIC5 PRG4 EFHB INCA1 SYTL4 SCTR ACKR4 CROCC SLC10A1 OR1D5 HLA-B MAGI1 IGFN1 TAF7L KIR2DL2 PLXND1 ZFYVE28 RNF212B SYT15 LAMC2 FBXO47 HSPG2 SLC6A15 PRAG1 IRS4 SEMA3D NBPF4 CAPN10 ODAPH CNTNAP3B POM121 PMS2 TEP1 TPTE IQGAP2 SPPL2C FHIP1A P4HTM CPS1 ANPEP NEFH PLAT C1RL SKA3 SLC2A3 METTL27 PTPN23 RTL5 AANAT PHGR1 DAAM2 KRI1 PIBF1 C10orf90 ZNF479 ZNF570 BAIAP2L2 NDOR1 TPTE2 ZNF718 MUC16 ABTB1 CSMD2 ACOX2 PLBD1 OSBP2 PODXL PACSIN1 MAP3K1 GZMK SIGLEC11 SPATA31F1 ADGRG4 KMT2D WDR13 LMO7 TRIOBP CCN2 FFAR3 LRP4 ZNF83 ZSCAN2 OR6B3 TAS2R43 KCNMB3 PRSS1 MPRIP SRRM3 OR10AD1 MTRF1L GUCY2F COG8 SLC33A2 NOC4L USP36 CDC42EP1 SIPA1L3 TRAK1 APBB3 KCNMA1 SULT1A1 MAL2 RNASET2 CACNA2D4 YBX2 HOXD9 SLC26A5 XG TMEM121 ADAMTS17 TLR1 IKBIP ALPP ZGPAT KRT6B MBD1 EPHX1 AHNAK2 VCX2 CRY2 DHX29 IDE GPER1 SLC75A1 NPEPL1 PCDHA4 CLEC4G POU4F2 ASIC5 TNRC6C ZNF304 PLCB4 CLEC18B FCGBP EDA2R DENND4C APOBEC3A EPG5 OR1Q1 DNAH11 PCDHA7 FGD6 NRDE2 MRPL58 DCHS1 MYOT KMT2B KCNF1 MAGEB10 POM121C ZNF500 CRNKL1 LUZP1 GPRIN1 SCIMP ASCL1 LSMEM2 SMPD3 CIMIP6 RILP GPC3 ANKRD36 PLEKHA4 CACNA1B GPR137B PSMD9 MAGEA1 QRICH2 SLF2 RP1L1 CCT3 SQLE NOL8 ADAM21 SUSD2 PFKL AGRN TMED3 SCRIB LAMA5 MAGEB3 CHD7 HSPBP1 SLC25A5 ZMAT1 LPIN2 ZNF135 OR8U1 LRRTM1 COL24A1 BEND5 NUP153 ADNP PRAMEF1 SLU7 CEP290 PHF20 NISCH BMS1 NR1I2 AP5S1 KNG1 HLA-DRB5 PRRG3 PLCXD2 AFF3 TUBA1C NPAP1 ZNF562 MGP SUPT20HL1 KLHL2 NOP16 IDI1 MTX2 PLEC GALNTL6 EPHB1 OBSCN C12orf42 KCNN2 OTULINL DACH1 EIF2B3 CES1 PRAMEF4 OR13C2 RNFT2 SPACA1 C5orf58 PPP1R14C HRC ADAMTS14 OR2T1 AXDND1 MUC6 WNT10A KRTAP19-7 FTCD CYP11A1 TTN GLYR1 GPT NRAP TAS2R30 MADCAM1 MAPKBP1 CHML ABI1 KRTAP5-7 TANGO2 CEP97 OXA1L KRTAP5-4 C9 ASPN MEF2A MUC2 MTOR LRRC63 FADS6 USP6 IGF2R OR1S1 LVRN ACSM2B SEMA4G CNOT2 CLEC18C ATXN3L CCDC191 OPN1LW TAS2R19 RGS4 TBC1D7 ZNF285 LINS1 RPGR FAM120C COL6A3 KRT2 HLA-DQB1 ITLN1 IFNA10 RBMXL3 MFSD2A EVC KCNN1 WDR6 AQP7 VSTM2A ARHGAP45 ZNF302 KIF11 HTT DNAH5 USP37 CSAG1 EZR AKAP9 KIR3DS1 ZNF181 DDX51 SLIT3 SPEF2 GCKR NUDT11 KIR2DL1 WWC1 URB1 ENO3 TEX11 MTF2 OR2T34 RIN3 PARD3B VWA8 CASP2 MAGEC1 MACF1 MAGEF1 TMPRSS13 ALDH16A1 POTEF TYK2 CCDC57 LRRC37A ADM5 POTEH FGL1 GSDMA LRRC18 CDK16 ANOS1 DDHD2 TPSD1 SDR9C7 PCARE MAGEB18 TMEM187 OR4K2 SLC7A3 SLC16A6 MAP4K2 RIMS2 HRNR ALDH1L2 DCAF8L2 UGT1A5 SOWAHA BRWD3 CELA1 CSMD1 NSMCE2 NLRP11 PARP4 TXNDC2 PNMA3 OR51B5 PLXNB3 MUC12 RHD TARP ZNF544 KRTAP10-1 MAP3K4 RASSF7 FOXR2 TMEM43 POTEC PAPLN CNGB1 PIM3 NCOA3 MST1 PABPC3 ZNF814 DST HIVEP3 KCNN3 TCHH IL17RC MYO7B STARD13 ATP13A5 SLC25A43 PCMTD1 UTRN AP3B1 TEX55 RNF212 GOLIM4 UBXN11 FLG RIF1 TRMU DMBT1 TMEM102 WDR27 PCDHB10 ZNF215 FUT7 ITPRID2 CENPF RTL1 ARMC12 GP6 VPS8 FOXP2 KDM4E POF1B PCDHGB4 SYNPO2 HEG1 FANCD2 LAMC1 TBC1D25 TAB3 TTLL12 ADAMTS13 MAML3 GABRE IFI27L2 MRPL2 ARHGAP40 GLB1 POMGNT2 NHS CTAGE4 DSPP MUC20 AFAP1L2 ARSD KDF1 SLC8A1 CACNA1D ABCA10 RFPL4AL1 PRB1 FBXL7 TCEAL6 PCSK5 SPRR3 PCDH11Y OTOGL EIF5AL1 WDR87 MRPL24 REC8 SVIL ZFHX3 VBP1 AOAH PRSS3 CCT7 SSTR5 SRRD TSPYL6 PHLDA1 PER1 COBL TNS4 LRRK1 IQCN OXCT2 CNPY3 LYAR GADL1 GSPT1 EVI5 UPK3A TPSAB1 RDH13 SPIRE2 OR13C5 SLC22A23 SSC4D KIAA1549 CDON GPSM2 TJP3 PLIN1 CDC40 SLC35E2B KIAA1210 OR51F1 MAGEC3 MYH6 SH3BGR NUTM2G ARHGEF28 IFT140 IL9 KLF14 C21orf58 IFT70A MAP4K5 MUC5B METTL2B OTOG CEP170 GPRIN2 MUC3A PRDM2 OR2T33 OR10G7 YEATS2 IRAK4 EXOC3L4 ATN1 ANKRD30B PUDP SIDT1 MAGI2 GRIA3 TMIE ATP11C OR2T3 RNF43 SIRPB1 CDCP2 SEC16A FCMR RMP64 NRIP3 CFAP91 PARP8 ANKRD35 OOEP P2RY10 KLRC2 UBE2NL KRTAP10-7 IL32 SP2 HERC2 HPS5 NCOR1 SLC6A4 NTN1 MEOX2 CAMKK2 CNTN5 TAAR5 OCSTAMP NADK CFAP251 LRRC37A3 IRF5 SRGAP3 ZNF7 C7orf25 SLC11A1 RFPL3 OTOA OR2V1 TAF4B MXRA5 PLXDC1 APBB2 RYR1 ZSWIM5 TMEM51 TRIM49C OR8D2 F8 CPD DHRS7C SACK1C ZMYND8 KIAA0040 ATP8B2 CNP TJP1 PIGW TGIF2LX KRTAP5-5 SSX5 TMEM156 CALML6 CTSE BTNL8 PSPH SAMTOR FCGR3A CFTR WFS1 ENPP1 CD24 COL6A5 MED26 AGAP1 ZNF676 WAC M1AP PIKFYVE RBM45 CNST KRT15 NID2 PAGE2 LGALS2 CTSA GET4 RAI2 FCRLA MAGEB2 OAS2 MPL SLC26A2 OR4C3 PLA2G4A GTSE1 LZTS2 MTUS2 FBXO30 FRMD7 PLEKHM2 PLIN4 HNRNPCL2 DAG1 PCDHA9 NCF1 ABCA1 MUC17 TBC1D16 POU3F4 TEX13A RAI1 MUC4 KDM6B SLC8A2 TRIM23 PPIAL4G KRTAP9-2 RPTN KRTAP10-4 AMER1 ADAM19 HOMEZ DIAPH1 HTR3A PDE4DIP RPL14 STK31 SYNE2 PROKR2 OR2T2 PKD1L1 SHANK2 RGS3 MTHFR FAM186A ROBO4 NBPF15 PEAK1 TRPC4 ZDHHC11 HEPH VIT EEA1 ZFHX4 NKTR TLR10 EPCAM BPTF THNSL1 GGH LYZL2 GPR63 OR4M2 NMUR2 TAS2R31 IQSEC1 CTAGE15 OR2T35 TOP6BL KRTAP1-3 C12orf60 ZBBX NBPF8 LNP1 OR13H1 ZCCHC8 TGM2 AK8 CCDC74A PLPPR2 PML TENM4 PCLO ZNF587 CNDP1 PHLPP2 LDHAL6B MYOC ZNF717 OR2L2 AP5Z1 VPS13A HCAR3 ARSL KCNJ16 BEAN1 VTCN1 TFB1M KDM6A BRI3BP TAGAP SMIM29 ZNF789 SEC24A FOXD4L1 KMT2C ESRRA NWD1 RPE65 CCDC14 IMP4 KRT18 TDRD6 ZNF417 TMPRSS2 RABGAP1 MICAL2 RALY FOXE1 CEP250 RTN4 CNTROB PNLIP GOLGA8R ST6GAL2 EPB41L4B ECI2 SDR16C5 KAT6B CHRNA3 CMYA5 KLRC3 NAF1 SAA1 BMP8B EGR4 CASZ1 BPIFC TLDC2 WDR89 OR8B2 COA6 NUTM2F KCNC2 ADAMTS6 STEAP1B ANKLE1 SNAI3 BMP8A OR4F5 TNFRSF11B IQCE LCE1D CYP4F12 CCDC66 PLEKHH3 TAS2R46 MYH2 HRCT1 FANCE CYP2D6 SFTPB TACC2 NLRP14 SLC1A5 FPGS MED15 OR2T12 TIAM2 AHRR DNHD1 C15orf40 SPDYE4 GTF3C6 BCORL1 RPL26L1 OR10G4 PEG3 EPSTI1 FAT1 PDXDC1 PRH2 SDHA BCOR HLA-DRB1 PRAMEF2 VPS13D DSP SLC2A2 NFE2L1 ATP7A BMP2K MESD SYNE1 ARHGAP4 UPB1 EFNA4 P3H1 SLC12A4 SLAMF8 COMMD8 SERPING1 ZNF440 TRPM5 SAXO2 TAAR8 NOTCH2 SORBS2 ANXA13 SLC22A13 ERO1B FERMT3 LILRB1 EFCAB5 CIAO3 OR4N2 HTR1F LFNG GPR142 FRG2B CAPN13 PER3 MAGEA10 CFAP61 NAPSA TCAF2 GAL3ST3 PPP1R3G SUSD4 CCDC125 FANCA SHROOM2 ARMCX4 BTG2 CCDC88C MTMR8 FDFT1 SERPIND1 TNKS SFRP5 TCF20 CDC27 TUBA3E USP49 C16orf46 OR2T27 NCOA7 MAP3K15 REXO1 DEFB132 RAB15 PDC TDO2 RBM23 POTEG DMD STK32C KRTAP10-10 COL18A1 TRIM16 PKD1L2 ATAD3B GDF9 ZNF273 ZNF223 URI1 FBXW10 P2RY4
